Paper: PMC5832848
Source: Rummagene, which extracts columns of genes from supplementary tables. Genes are given as human symbols even where the study used another organism, and not in the table's order.

Column: 41419_2018_Article_376.nxml--Gene
Caption: As indicated above, WBP**2**  Potential interacting protein partners of the human protein WBP2Homer3ENO1αVASPGFAPVIMTubulinβITCHNEDD4YAP1
Genes (6): NEDD4 ITCH VIM VASP GFAP YAP1
